Paper: PMC6781675
Gene lists read by software from the paper's tables and supplementary files (Rummagene). Names were converted to human gene symbols, whatever the organism studied; row order is not kept.

Column: Table_3.DOCX-0-P-values
Caption: of CD68 and COL4A were increased in ABMR compared to NL (p ≤ 0.05) (**Supplemental Table S3**)  Click here for additional data file
Genes (16): BASP1, CD4, CD6, CD68, CD8A, CXCL10, CXCL9, FOXP3, INPP5D, ISG20, LCK, NKG7, PSMB9, PTPRC, RUNX3, TAP1

Column: Table_2.DOCX-0-Gene_Symbol
Caption: Master Mix and TaqMan Primers and Probes (Invitrogen, Thermo Fischer Scientific, Foster City, CA) (**Supplemental Table S2**)  Click here for additional data file
Genes (15): BASP1, CD4, CD6, CD68, CD8A, COL4A1, CXCL10, CXCL9, INPP5D, ISG20, LCK, NKG7, PSMB9, RUNX3, TAP1

Column: Table_1.DOCX-0-Gene_Symbol
Caption: the study were designed by NanoString Technologies as a service (detail information available in **Supplemental Table S1**)  Click here for additional data file
Genes (16): BASP1, CD4, CD6, CD68, CD8A, COL4A1, CXCL10, CXCL9, FOXP3, INPP5D, ISG20, LCK, NKG7, PSMB9, RUNX3, TAP1
